Paper: PMC3321097
Gene lists read by software from the paper's tables and supplementary files (Rummagene). Names were converted to human gene symbols, whatever the organism studied; row order is not kept.

Column: NIHMS352075-supplement-2.xlsx-Summary_Table-Panomics_up_or_down
Caption: TFs with over-represented binding sites among the 434 up-regulated genes. Nine TFs were identified (**Supplementary Excel file**)
Genes (25): CEBPZ, FOS, FOSB, FOSL1, FOSL2, GATA4, HMBS, HNF4A, JUNB, MAX, MYC, NFYA, NR2F1, NRF1, PAX1, PAX2, REPIN1, RREB1, SPIC, ST18, STAT3, THRA, THRB, TP53, WT1

Column: NIHMS352075-supplement-2.xlsx-Summary_Table-Predicted_binding_sites_using_TRANSFAC_on_the_434_up_regulated_genes_from_the_microarrays
Caption: TFs with over-represented binding sites among the 434 up-regulated genes. Nine TFs were identified (**Supplementary Excel file**)
Genes (9): CEBPB, FOSB, FOSL1, IRF1, IRF2, IRF7, JUNB, JUND, TBP

Column: NIHMS352075-supplement-2.xlsx-Summary_Table-434_Upregualted_genes_from_the_microarrays
Caption: TFs with over-represented binding sites among the 434 up-regulated genes. Nine TFs were identified (**Supplementary Excel file**)
Genes (358): ABI3BP, ACTN1, ADAMTS2, ADCY7, ADGRE1, AIF1, ALDH18A1, ALDH1A2, ALOX5AP, ANKRD1, ANKRD6, ANTXR1, ANXA1, ANXA2, ANXA3, AP1S2, APOE, ARHGAP30, ARHGDIB, ARL4C, ARMCX2, ATF3, ATP13A2, ATP6V1C1, AXL, B2M, BASP1, BGN, BICD2, BIRC3, BIRC5, BNIP2, C1QA, C1QB, C1QC, C1R, C1S, C3, C3AR1, CALD1, CAMK1, CAMK1D, CCDC80, CCL2, CCL8, CCNB2, CCND2, CCR2, CD14, CD44, CD48, CD52, CD53, CD68, CD74, CD83, CD86, CDH11, CELF2, CFH, CFI, CFP, CH25H, CLCA1, CLCA2, CLEC6A, CLEC7A, CLU, CMTM3, CNN2, CNP, COL18A1, COL1A1, COL1A2, COL3A1, COL5A1, COL5A2, COL6A1, COL6A2, CORO1A, CORO1B, COTL1, CP, CPXM1, CR1, CREM, CRIP1, CSF1, CSF2RA, CSNK1E, CSTB, CTSB, CTSC, CTSE, CTSK, CTSS, CX3CL1, CXCL1, CXCL16, CXCR4, CYBB, CYGB, CYP1B1, DCN, DDR2, DDX39A, DKK3, DOCK10, DOCK11, DPT, DPYSL3, DYNLL1, EFEMP2, EFHD2, EGR2, EMILIN1, EMP3, EPSTI1, ERAP1, ESYT1, EVI2A, EVL, F2R, FABP4, FBLIM1, FBLN1, FBN1, FCER1G, FCGR1A, FGB, FGG, FGL2, FLI1, FLNA, FN1, FNBP1, FOSL2, FREM1, FXYD5, GBP2, GBP6, GLIPR1, GNG10, GOLM1, GPR65, GRK5, H2AB1, H2AC1, HAVCR1, HCK, HCLS1, HDGFL3, HEXA, HFE, HK2, ICAM1, IFI35, IFIH1, IFITM3, IL33, INCENP, ING5, IRF1, IRF8, ISLR, ITGA1, ITGA9, ITGAL, ITGAX, ITGB2, ITM2C, JPT1, KCNK6, KCTD10, KLF6, LAPTM5, LBH, LBP, LCK, LCN2, LCP1, LGALS1, LGALS3, LGALS3BP, LGALS7, LHFPL6, LILRB3, LILRB4, LIX1L, LOX, LOXL1, LPXN, LSP1, LY86, LYN, LYZ, MAPRE1, MARCKS, MARCKSL1, MCUB, MGP, MKI67, MMP12, MMP14, MMP2, MOB1A, MORF4L2, MPEG1, MRC1, MS4A7, MTHFD2, MTPN, MVP, NCF1, NCF2, NCF4, NCKAP1L, NFKB1, NFKBIA, NFKBIE, NGF, NIBAN1, NID1, NPC2, NR1D1, OLFM1, OLFML3, OSMR, P2RY10, P2RY6, PCDHGA1, PDGFB, PDGFRA, PDLIM1, PIK3AP1, PIP4K2A, PIP4P2, PITPNA, PLA2G12B, PLAC8, PLD4, PLEK, PLEKHO1, PLOD3, PLTP, PLXND1, PMP22, POSTN, PRELP, PRKCB, PROS1, PRRX1, PSMB10, PSMB8, PSME2, PTGER4, PTGFRN, PTPRC, PTPRE, PYCARD, PYHIN1, RAB31, RAB3D, RAB8B, RAC1, RAC2, RASSF4, RASSF5, RBPJ, RCAN1, RCN1, RCN3, RELB, RGS10, RGS19, RHOB, RPS2, RRAD, RRAGD, RRAS, RUNX3, S100A11, S100A4, S100A6, SAMHD1, SCPEP1, SELPLG, SERPINA10, SERPINB9, SERPING1, SERTAD4, SGCE, SH3BGRL, SH3KBP1, SH3PXD2B, SKAP2, SLA, SLAMF9, SLC11A1, SLC12A4, SLC20A1, SLC25A24, SMOC2, SNX10, SOCS3, SPARC, SPI1, SPON1, SPSB1, SRGN, ST8SIA4, STAT3, STC1, STEAP4, STING1, STK17B, SURF4, SVEP1, SYTL2, TAGAP, TAGLN, TAGLN2, TES, TGFBI, THBD, TIFA, TIMP1, TIMP2, TLR2, TM6SF1, TMEM45A, TMEM98, TMSB10, TMSB4X, TNFAIP3, TNFRSF1B, TNFSF13B, TOP2A, TOR3A, TPM4, TRIM35, TUBA1A, TUBB, TUBB2B, TYROBP, UBD, UBE2Q1, UBE2Z, VCAM1, VEGFD, VIM, VPS36, WAS, WIPF1, YWHAH, ZFP36L2, ZMYND15, ZYX

Column: NIHMS352075-supplement-2.xlsx-Summary_Table-Selective_Combined_TF_list--sorted
Caption: TFs with over-represented binding sites among the 434 up-regulated genes. Nine TFs were identified (**Supplementary Excel file**)
Genes (18): CEBPB, FOSB, FOSL1, HNF4A, IRF1, IRF2, IRF7, JUNB, MYC, NFE2L2, SMAD2, SMAD3, STAT3, STAT4, SUZ12, TBP, TP53, WT1

Column: NIHMS352075-supplement-2.xlsx-step_2-_with_G2N-Protein1
Caption: TFs with over-represented binding sites among the 434 up-regulated genes. Nine TFs were identified (**Supplementary Excel file**)
Genes (187): ANAPC10, ANK3, AR, ARHGEF6, ATF2, ATF3, ATF4, AXIN1, BHLHE40, BMX, BRCA1, BRCA2, BRF1, BTBD2, CAMK2A, CDC16, CDC27, CDK2, CDK4, CDKN2A, CEBPA, CEBPB, CEBPG, COPS5, COPS7A, CREBBP, CSNK2A1, CTNNB1, CYP11A1, DAB2, DDIT3, DDX5, DVL1, E2F1, E2F4, EGFR, EGR1, EID2, EIF2AK2, ELN, EP300, ERBIN, ESR1, ESR2, FLNA, FOS, FOSB, FOSL1, FOXG1, FOXH1, FOXO1, FOXO3, GLI3, GSC, GSK3B, GTF2I, HDAC1, HGS, HIPK2, HMGA1, HMGB1, HNF1A, HNF4A, HNRNPK, HSF1, HSP90AA1, HSP90AB1, HTT, HUWE1, IRAK1, IRF1, IRF2, IRF7, IRF8, JUN, JUNB, JUND, KAT2A, KAT2B, KAT5, KHDRBS1, KPNB1, LEF1, MAFG, MAP2K3, MAP3K7, MAPK1, MAPK14, MAPK3, MAPK8, MAPK9, MAX, MDM2, MDM4, MED1, MED15, MSX1, MYC, MYOD1, NCOA1, NCOA6, NEDD9, NFE2L2, NFKB1, NFKB2, NFYB, NFYC, NMI, NOTCH4, NR3C1, NUP153, NUP214, PAPPA, PARD3, PIAS1, PIAS3, PIAS4, PLAGL1, PLK2, PML, PPP2R1A, PRKCD, PSMD11, RAB38, RANBP9, RASD2, RASL12, RB1, RBL1, RELA, RFC1, RGS3, RIT1, RPS6KA5, RUNX2, RUVBL2, RXRA, SKI, SKIL, SKOR2, SMAD2, SMAD3, SMAD4, SMAD9, SMARCA4, SMARCB1, SMURF1, SMURF2, SNRNP70, SNW1, SP1, SPI1, SPIB, SQSTM1, SREBF2, STAT1, STAT3, STAT4, STAT5A, STRAP, STUB1, SUB1, TAF1, TAF12, TAF1A, TAF1B, TAF1C, TAF9, TBP, TGFBR1, TGM2, TOB1, TP53, TP63, TP73, TSC2, UBB, UBE2I, WT1, XRCC6, YBX1, ZEB1, ZEB2, ZFYVE9, ZNF148, ZNF467, ZNF8

Column: NIHMS352075-supplement-2.xlsx-step_2-_with_G2N-Protein2
Caption: TFs with over-represented binding sites among the 434 up-regulated genes. Nine TFs were identified (**Supplementary Excel file**)
Genes (180): ANAPC10, ANK3, AR, ARHGEF6, ARHGEF7, ATF2, ATF3, ATF4, AXIN1, BMX, BRCA1, BRCA2, BRF1, BTBD2, CDC16, CDC27, CDK2, CDK4, CDKN2A, CEBPA, CEBPB, CEBPG, COPS5, CREBBP, CSNK2A1, CTNNB1, CYP11A1, DAB2, DDIT3, DDX5, DVL1, E2F1, E2F4, EGFR, EGR1, EIF2AK2, EP300, ERBIN, ESR1, ESR2, FBXO3, FLNA, FOS, FOSB, FOSL1, FOXG1, FOXH1, FOXO1, FOXO3, GLI3, GSC, GSK3B, GTF2I, HDAC1, HGS, HIPK2, HMGA1, HMGB1, HNF1A, HNF4A, HNRNPK, HSF1, HSP90AA1, HSP90AB1, HTT, HUWE1, IRAK1, IRF1, IRF2, IRF7, JUN, JUNB, JUND, KAT2A, KAT2B, KAT5, KHDRBS1, KPNB1, LEF1, MAFG, MAP2K3, MAP3K7, MAPK1, MAPK14, MAPK3, MAPK8, MAPK9, MAX, MDM2, MDM4, MED1, MSX1, MYC, MYOD1, NCOA1, NCOA6, NEDD9, NFE2L2, NFKB1, NFKB2, NFYB, NFYC, NMI, NR3C1, NUP153, NUP214, PAPPA, PARD3, PIAS1, PIAS3, PIAS4, PLAGL1, PML, PPP2R1A, PPP2R2D, PRKCD, PSMD11, RAB38, RANBP9, RASD2, RB1, RBL1, RELA, RFC1, RGS3, RIT1, RPS6KA5, RUNX2, RUVBL2, RXRA, SKI, SKIL, SMAD2, SMAD3, SMAD4, SMAD9, SMARCA4, SMARCB1, SMURF1, SMURF2, SNRNP70, SNW1, SP1, SPI1, SPIB, SQSTM1, SREBF2, STAT1, STAT3, STAT4, STAT5A, STRAP, STUB1, SUB1, TAF1, TAF12, TAF1A, TAF1B, TAF1C, TAF9, TBP, TGFBR1, TGM2, TOB1, TP53, TP63, TP73, TRIM35, TSC2, UBB, UBE2I, WT1, WWP2, XRCC6, YBX1, ZEB1, ZEB2, ZFYVE9, ZNF148, ZNF8

Column: NIHMS352075-supplement-2.xlsx-step_3-_list_from_network-Unnamed_1
Caption: TFs with over-represented binding sites among the 434 up-regulated genes. Nine TFs were identified (**Supplementary Excel file**)
Genes (193): ANAPC10, ANK3, AR, ARHGEF6, ARHGEF7, ATF2, ATF3, ATF4, AXIN1, BHLHE40, BMX, BRCA1, BRCA2, BRF1, BTBD2, CAMK2A, CDC16, CDC27, CDK2, CDK4, CDKN2A, CEBPA, CEBPB, CEBPG, COPS5, COPS7A, CREBBP, CSNK2A1, CTNNB1, CYP11A1, DAB2, DDIT3, DDX5, DVL1, E2F1, E2F4, EGFR, EGR1, EID2, EIF2AK2, ELN, EP300, ERBIN, ESR1, ESR2, FBXO3, FLNA, FOS, FOSB, FOSL1, FOXG1, FOXH1, FOXO1, FOXO3, GLI3, GSC, GSK3B, GTF2I, HDAC1, HGS, HIPK2, HMGA1, HMGB1, HNF1A, HNF4A, HNRNPK, HSF1, HSP90AA1, HSP90AB1, HTT, HUWE1, IRAK1, IRF1, IRF2, IRF7, IRF8, JUN, JUNB, JUND, KAT2A, KAT2B, KAT5, KHDRBS1, KPNB1, LEF1, MAFG, MAP2K3, MAP3K7, MAPK1, MAPK14, MAPK3, MAPK8, MAPK9, MAX, MDM2, MDM4, MED1, MED15, MSX1, MYC, MYOD1, NCOA1, NCOA6, NEDD9, NFE2L2, NFKB1, NFKB2, NFYB, NFYC, NMI, NOTCH4, NR3C1, NUP153, NUP214, PAPPA, PARD3, PIAS1, PIAS3, PIAS4, PLAGL1, PLK2, PML, PPP2R1A, PPP2R2D, PRKCD, PSMD11, RAB38, RANBP9, RASD2, RASL12, RB1, RBL1, RELA, RFC1, RGS3, RIT1, RPS6KA5, RUNX2, RUVBL2, RXRA, SKI, SKIL, SKOR2, SMAD2, SMAD3, SMAD4, SMAD9, SMARCA4, SMARCB1, SMURF1, SMURF2, SNRNP70, SNW1, SP1, SPI1, SPIB, SQSTM1, SREBF2, STAT1, STAT3, STAT4, STAT5A, STRAP, STUB1, SUB1, SUZ12, TAF1, TAF12, TAF1A, TAF1B, TAF1C, TAF9, TBP, TGFBR1, TGM2, TOB1, TP53, TP63, TP73, TRIM35, TSC2, UBB, UBE2I, WT1, WWP2, XRCC6, YBX1, ZEB1, ZEB2, ZFYVE9, ZNF148, ZNF467, ZNF8

Column: NIHMS352075-supplement-2.xlsx-step_4-_kinase_enrichment-Kinase
Caption: TFs with over-represented binding sites among the 434 up-regulated genes. Nine TFs were identified (**Supplementary Excel file**)
Genes (262): ABL1, ABL2, ACVR1, ACVR1B, ACVRL1, AKT1, AKT2, AKT3, ALK, AMHR2, ATM, ATR, AURKA, AURKB, AXL, BCR, BLK, BMPR1B, BMX, BRAF, BRD2, BRD4, BTK, BUB1B, CAMK1, CAMK1D, CAMK1G, CAMK2A, CAMK2B, CAMK2D, CAMK2G, CAMK4, CASK, CDC7, CDK14, CDK17, CDK2, CDK20, CDK3, CDK4, CDK5, CDK6, CDK7, CDK9, CDKL1, CHEK1, CHEK2, CHUK, CLK1, CSK, CSNK1A1, CSNK1A1L, CSNK1D, CSNK1E, CSNK1G1, CSNK1G2, CSNK1G3, CSNK2A1, CSNK2A2, DAPK1, DAPK2, DAPK3, DMPK, DYRK1A, DYRK1B, EEF2K, EGFR, EIF2AK1, EIF2AK2, EIF2AK3, EIF2AK4, EPHA1, EPHB2, ERBB2, ERBB3, ERBB4, ERN1, FASTK, FER, FES, FGFR1, FGFR3, FGFR4, FGR, FLT1, FRK, FYN, GAK, GRK2, GSK3A, GSK3B, HCK, HIPK1, HIPK2, HIPK3, HSPB8, IGF1R, IKBKB, IKBKE, INSR, IRAK1, IRAK2, IRAK3, IRAK4, ITK, JAK1, JAK2, JAK3, KDR, KIT, KSR2, LATS1, LCK, LIMK2, LYN, MAP2K1, MAP2K2, MAP2K3, MAP2K4, MAP2K5, MAP2K6, MAP2K7, MAP3K1, MAP3K10, MAP3K12, MAP3K14, MAP3K2, MAP3K20, MAP3K3, MAP3K4, MAP3K5, MAP3K7, MAP3K8, MAP4K1, MAP4K3, MAP4K4, MAPK1, MAPK10, MAPK11, MAPK12, MAPK13, MAPK14, MAPK15, MAPK3, MAPK7, MAPK8, MAPK9, MAPKAPK2, MAPKAPK3, MAPKAPK5, MARK2, MET, MINK1, MKNK1, MKNK2, MOS, MST1R, MYLK, MYLK2, MYO3A, NEK1, NEK2, NEK6, NEK8, NLK, NTRK1, NTRK2, NTRK3, NUAK1, NUAK2, OXSR1, PAK1, PAK2, PAK3, PAK6, PBK, PDGFRA, PDGFRB, PDK2, PDPK1, PIM1, PKMYT1, PLK1, PLK3, PLK4, PRKAA2, PRKACA, PRKACB, PRKCA, PRKCB, PRKCD, PRKCE, PRKCG, PRKCH, PRKCI, PRKCZ, PRKD1, PRKD2, PRKD3, PRKDC, PRKG1, PTK2, PTK2B, PTK6, RAF1, RET, RIPK1, RIPK2, RIPK3, RIPK4, RNASEL, ROCK1, RPS6KA1, RPS6KA2, RPS6KA3, RPS6KA4, RPS6KA5, RPS6KB1, SCYL2, SGK1, SGK2, SGK3, SMG1, SNRK, SRC, SRPK1, STK11, STK35, STK36, STK39, STK4, STRADA, STRADB, SYK, TAF1, TAF1L, TAOK1, TAOK2, TBK1, TEC, TEK, TGFBR1, TGFBR2, TNK2, TP53RK, TRIB3, TRIM24, TRIM28, TRIM33, TRIO, TRRAP, TSSK3, TSSK4, TTK, TTN, TYK2, TYRO3, UHMK1, ULK4, VRK1, WEE1, ZAP70
